Paper: PMC11049455
Gene lists read by software from the paper's tables and supplementary files (Rummagene). Names were converted to human gene symbols, whatever the organism studied; row order is not kept.

Column: genes-15-00447.nxml-Table_6-Moderate_Association
Genes (10): RBFOX1 HTR3C CNTNAP4 PCDH10 PON1 KHDRBS2 PLN CTNND2 ELAVL2 TOP3B

Column: genes-15-00447.nxml-Table_6-Low_Association
Genes (10): IKZF1 TCEAL1 PPP3CA CACNB1 CACNB3 HCN1 PC BAIAP2L1 YWHAZ TRPC5

Column: genes-15-00447.nxml-Table_9-Non-Syndromic
Genes (8): CCL21 DCX ATXN1 CDK11B MATR3 WNT1 HOXB13 CCDC27

Column: genes-15-00447.nxml-Table_9-Syndromic
Genes (10): MST1R TRIP12 CADPS2 TSPAN7 NSD1 MEF2C GRIP1 CTNND2 TNRC6B SOX5
